Paper: PMC9661965
Source: Rummagene, which extracts columns of genes from supplementary tables. Genes are given as human symbols even where the study used another organism, and not in the table's order.

Column: Table_1.docx-0-Unnamed_0
Caption: mAbs directed against ROR-1, CD19, CD20, CD5, Ig kappa, Ig lambda and CD79b ( **Supplemental Table 1**)  Click here for additional data file
Genes (13): CD5, FCER2, NCAM1, PTPRC, CD4, MME, CD38, CR2, CD8A, CD14, CD27, CD24, CD19
